Paper: PMC9142558
Source: Rummagene, which extracts columns of genes from supplementary tables. Genes are given as human symbols even where the study used another organism, and not in the table's order.

Column: main.nxml--Gene
Caption: from patients with DMG and compared these to nonmalignant brain tissues, including healthy brainstem (**Table 1**)  Top 25 upregulated kinases in DMGaTOP2AMELKBUB1TTKOSR1PBKWEE1GRK7NEK2STK33TEX14AURKBBUB1BHK2AURKAROR2CHEK2PLAUDYRK3MASTLLCKSTK10STK17ALATS1MORC4
Genes (25): AURKA, AURKB, BUB1, BUB1B, CHEK2, DYRK3, GRK7, HK2, LATS1, LCK, MASTL, MELK, MORC4, NEK2, OSR1, PBK, PLAU, ROR2, STK10, STK17A, STK33, TEX14, TOP2A, TTK, WEE1
